Paper: PMC7647696
Source: Rummagene, which extracts columns of genes from supplementary tables. Genes are given as human symbols even where the study used another organism, and not in the table's order.

Column: mmc7.xlsx-Table_S6-Unnamed_2
Caption: Supplementary Table S6Details on the prioritized KsuMs in human cancer
Genes (216): GOT2, PPIA, ASNS, SUCLG2, GCN1, LACTB, VDAC1, FLNA, GLUD1, CSNK2A2, LARS2, SLC25A11, HSP90B1, LYRM4, HSP90AB1, HSPE1, COXFA4, ALDH1L1, TMED10, DDX39A, ENO1, HSP90AA1, PSMA7, DSTN, LAP3, UQCRC2, ANXA2, MYH9, RPL6, MAGEB2, ATP1A1, ASPH, MRPL48, CLTC, MDH2, RPL21, DLD, UQCRB, IDH3G, HARS2, SOD2, PABPC4, CCT5, GART, HSPA4L, SFPQ, UQCRC1, PLEC, ACADVL, PTCD3, ATP5IF1, GATD3, SDHA, CKAP4, KRT18, CHCHD3, CISD1, ETFA, PDHB, ATAD3A, PRDX1, MRPL28, NNT, DAP3, THNSL1, ALPP, ATP5PF, HSPA9, XRCC5, MDH1, NAA15, TALDO1, SHMT2, H1-5, ANXA1, TFRC, CPS1, PDIA4, OXCT1, SLC25A6, S100A10, RPS4X, RPL3, H2BC12, NME1, HNRNPC, HIBADH, SMC4, RPL34, PRKCSH, S100P, HADHB, PC, RPS12, EEF1A1, MCM7, YWHAG, SLC3A2, H1-4, IMMT, MRPS22, PCBP2, AKR1C4, MRPL11, XRCC6, PDIA3, VCL, CDA, OAT, ASS1, ACOT9, CNP, RPL11, ACAA2, RPN1, MCM2, EEF1D, FSCN1, TUBB4B, TRAP1, CPT2, BAG2, PHB1, PSMA5, LDHAL6A, RPLP0, CS, PRDX2, GLS, CANX, PPP1CB, HMGN4, DARS2, WARS1, HNRNPH1, EIF2S3, ATP5F1E, CEP85L, TPM4, PPIF, YBX3, NDUFAB1, LRPPRC, YWHAE, HADHA, DLAT, YWHAZ, ECHS1, FAHD1, NONO, H2BC18, RPL35, D2HGDH, PCK2, PKM, DSP, AIFM1, NUCLEOLIN, PA2G4, GAPDH, LONP1, ACAT1, MRPS31, PABPC1, UBE2N, CBLB, HIBCH, HNRNPK, PCYOX1, HSPA5, ARPC2, PLS3, TUBB4A, ATP5F1B, RBMX, CISD3, CCT4, AHNAK, ERH, RPL35A, NDUFA7, TECR, PGK1, H2AC8, GSTK1, HDHD5, AUH, HSPA4, CTTN, FKBP4, CKB, IVD, LGALS1, CCT8, RPS2, MCM4, FDPS, ALDH1B1, NAXE, ERP29, HSPA8, CKMT1B, EEF2, SLC25A5, RPS5, ALDH7A1, SQOR, H4C1, CCT3, BCKDK, FLNB, ACTR3, IDH2, UBA1, CARS2, LDHA
